Gene lists read by software from the paper's tables and supplementary files (Rummagene). Names were converted to human gene symbols, whatever the organism studied; row order is not kept.

Genes (5): CYP2E1, GCLC, HMOX1, IL6, MAP1LC3A
Column: IPHB_60_2067569.nxml--Gene
Caption: β-actin. The specific primer sequences designed and used for real-time PCR are provided in **Table 1**  Primer sequences used for real-time PCR detectionP62LC3TNF-αIL-6CYP2E1HO-1NRF2GCLCβ-actin

Paper: PMC9122381
